Paper: PMC6717532
Gene lists read by software from the paper's tables and supplementary files (Rummagene). Names were converted to human gene symbols, whatever the organism studied; row order is not kept.

Column: NIHMS1534332-supplement-5.txt--TF
Caption: have very high diversity, we only had a very small number of non-unique probes (**Supplementary Table 3**)
Genes (204): TFE3, ZNF143, PKNOX1, ONECUT1, CDX2, RARA, PAX5, ONECUT2, ELK4, DLX4, NR2F1, E2F7, DRGX, SOX9, CUX1, ELF5, MYBL1, PHOX2B, IRX5, EMX2, MLX, FOXJ2, GRHL1, TGIF2, TEAD3, PITX1, ETV1, PROP1, SOX4, IRF4, KLF16, IRF8, PHOX2A, ERG, PAX7, KLF13, ETS1, HOXB2, ELK1, TCF3, DLX3, BHLHE22, HLF, GSC2, EGR3, GBX1, HEY1, LHX6, VSX1, NFIB, CENPB, FOXD2, YY2, GATA5, ZIC4, HNF1A, TBXT, GSX2, MGA, ZIC3, HSF2, PAX2, POU6F2, DLX6, HOXA2, POU3F3, OTX1, TCF4, BARX1, CEBPB, PRRX2, RFX3, HOXC12, EN1, POU4F1, POU1F1, BARHL2, ONECUT3, POU2F1, NKX3-2, CTCF, VENTX, VDR, TEF, UNCX, SRY, HOXC13, NKX6-2, TFAP2A, EOMES, ELK3, NR2F6, PITX3, HOXC11, NR2C2, NOTO, POU3F1, ISL2, RAX2, TBR1, PRRX1, NR3C2, TBX21, NKX2-3, SPIB, HNF4A, LHX9, ATF4, PRDM1, SOX14, EGR4, LBX2, HOXC10, SOX2, FLI1, NFAT5, EMX1, TFAP4, HMX3, HMX2, CEBPG, VAX2, RXRA, CREB3L1, MAX, FOXC2, GCM1, POU2F2, PAX3, CDX1, MEIS3, BHLHE40, SP4, HSFY2, GCM2, MYBL2, PROX1, HOMEZ, ATF7, EVX2, GLI2, GATA4, HOXB3, RHOXF1, HEY2, JDP2, ISX, TBX2, RXRB, RXRG, ESX1, ZNF740, NRF1, E2F2, SOX15, IRX2, ZBTB18, FOXO6, IRF7, NKX6-1, POU3F4, POU5F1B, FOXL1, HOXA10, TFAP2C, HMX1, BHLHE41, NKX2-8, DBP, POU3F2, POU4F3, BMAL1, CEBPD, HOXA13, HOXD12, SHOX, RFX2, CEBPE, MAFK, FEV, HOXB13, HSF4, NFIL3, MEOX1, PAX4, LMX1A, DPRX, ETV5, SHOX2, MEOX2, NFIX, HSF1, ALX4, EGR1, ALX3, HNF1B, ZBTB7B, DLX2, RUNX2, EGR2, TBX19, ZSCAN16, RARG, GBX2
